Source: Rummagene, which extracts columns of genes from supplementary tables. Genes are given as human symbols even where the study used another organism, and not in the table's order.

Genes (14): CCL2, CSTB, IL17RA, IL18BP, IL2RA, IL6, IL6R, MPO, TNFRSF10C, TNFRSF11B, TNFRSF14, TNFRSF1A, TNFRSF1B, TNFSF13B
Column: EHF2-8-3168.nxml--Biomarker
Caption: 6 and 17, osteoprotegerin, TNF receptors 1 and 2 and TNF receptor superfamily members 1**3**  Association of inflammatory biomarkers with the primary outcome adjusted for the BIOSTAT‐CHF modelNLRCSTBIL6IL17RAIL18BPIL1RT1IL1RT2IL2RAIL6RAMCP1MPOOPGTNFR1TNFR2TNFRSF10CTNFRSF14TNFSF13BUPA

Paper: PMC8318449
